Source: Rummagene, which extracts columns of genes from supplementary tables. Genes are given as human symbols even where the study used another organism, and not in the table's order.

Genes (18): PHF21B SGK1 CFAP73 PCM1 VTI1B RXRA SRSF6 MRFAP1 SETD7 ATL2 ZNF143 RNASEH2C GBX1 SPRED2 OTUB1 RTTN ZFHX3 RDH10
Column: 13148_2021_1064_MOESM1_ESM.docx-6-Gene
Caption: in Additional file 2: Fig. S4. In the main univariate analysis, four factors [9, **1**]  Additional file 1: Supplementary tables

Genes (17): TFAP2E DOCK9 TMEM190 HOXA4 TLCD1 BAHCC1 GIPC1 IL21R NLRC5 SH2B2 CHLSN B3GALT4 REX1BD BICD2 PRR15 ZBTB46 DLL1
Column: 13148_2021_1064_MOESM1_ESM.docx-7-Gene
Caption: in Additional file 2: Fig. S4. In the main univariate analysis, four factors [9, **1**]  Additional file 1: Supplementary tables

Genes (19): ARRDC2 NUCLEOLIN FADD PDP1 ARL8A CDC25A SNUPN NLRC4 PGM1 SLC12A9 SRSF6 MYEF2 DCK SGK1 SLC25A42 KIAA1191 DYNLRB2 FRA10AC1 TBX4
Column: 13148_2021_1064_MOESM1_ESM.docx-8-Gene
Caption: in Additional file 2: Fig. S4. In the main univariate analysis, four factors [9, **1**]  Additional file 1: Supplementary tables

Genes (22): HDAC4 NOTCH1 SEMA6B SPG7 NUDT1 ZNF48 HAL PLPPR3 DAZAP1 RPTOR ABCA2 CDC42BPB MLLT1 ANKS3 JARID2 CSNK1D GUSB MAN2A2 INPP5A VAC14 MAST3 EMC8
Column: 13148_2021_1064_MOESM1_ESM.docx-9-Gene
Caption: in Additional file 2: Fig. S4. In the main univariate analysis, four factors [9, **1**]  Additional file 1: Supplementary tables

Paper: PMC8034168
